Paper: PMC9912623
Source: Rummagene, which extracts columns of genes from supplementary tables. Genes are given as human symbols even where the study used another organism, and not in the table's order.

Column: 41065_2023_266_MOESM1_ESM.docx-1-MCC; 41065_2023_266_MOESM1_ESM.docx-1-MNC; 41065_2023_266_MOESM1_ESM.docx-1-Degree; 41065_2023_266_MOESM1_ESM.docx-1-EPC
Caption: Based on the criteria we established before, GSE30999, GSE**1**  Additional file 1: Supplementary Table 1. The datasets used for analysis. Supplementary Table 2. The top 10 hub genes rank in Cytohubba. Supplementary Table 3. The details of the hub genes. Supplementary Table 4. The key transcriptional factors (TFs) of hub genes
Genes (10): CCL18, CXCL1, CXCL13, CXCL8, FCGR3B, IL1B, MMP12, PLAT, SELE, SELL

Column: 41065_2023_266_MOESM1_ESM.docx-1-Closeness; 41065_2023_266_MOESM1_ESM.docx-1-Radiality; 41065_2023_266_MOESM1_ESM.docx-1-Stress
Genes (10): CCL18, CXCL1, CXCL13, CXCL8, FCGR3B, IL1B, IL2RG, MMP12, SELE, SELL

Column: 41065_2023_266_MOESM1_ESM.docx-2-Genes
Genes (9): CCL18, CXCL1, CXCL13, CXCL8, FCGR3B, IL1B, MMP12, SELE, SELL

Column: 41065_2023_266_MOESM1_ESM.docx-3-Key_TF
Genes (10): CEBPB, HMGA1, JUN, NFKB1, NFKBIA, REL, RELA, SIRT1, STAT6, YY1
